Paper: PMC7402821
Gene lists read by software from the paper's tables and supplementary files (Rummagene). Names were converted to human gene symbols, whatever the organism studied; row order is not kept.

Column: CAM4-9-5546-s004.docx-1-Genes; CAM4-9-5546-s004.docx-1-Annealing_C
Caption: vitro transcription have been described previously. 20 The sgRNA‐oligo sequences are listed in Table **S1**  Table S1‐S4  Click here for additional data file
Genes (7): CARS1, CFL1, ERGIC3, GAPDH, IARS1, PFKL, TPD52
